Paper: PMC9982587 (part 1 of 2)
Gene lists read by software from the paper's tables and supplementary files (Rummagene). Names were converted to human gene symbols, whatever the organism studied; row order is not kept.

Column: ADVS-10-2205486-s002.xlsx-Table_S4-Unnamed_1
Caption: regions of each gene were related to the funcPC1 and GMV differences, respectively (Tables **S1**)  Supplemental Table  Click here for additional data file
Genes (1149): MEF2A, CHRM2, SCN1A, ZFPM2, MAGI1, NFAT5, CNRIP1, CTNNA2, ARHGAP44, TLK1, KLHL5, PLD3, ABLIM2, MGLL, MAP9, LINGO2, BLTP1, PRICKLE2, SPON1, NIPAL2, ADGRB3, DZIP3, RIMS2, AGBL4, CAMK2A, DYNLL2, ARNT2, LONRF2, EVL, ATP5F1E, CAMK2D, PCDH11X, KIF21A, SATB2, TRPC3, MOSMO, ZNF91, CADPS, GABRG3, FARP1, NALF1, KIF5C, SETBP1, ELAVL4, PTPRD, BEX2, TERF2IP, EIF4A2, UNC5C, DYNC2H1, CHGA, RPL13A, SERPINI1, FBXL16, ANKRD30BL, GABBR2, RARB, PHACTR1, MAST4, UCHL1, NUAK1, DPP10, LRRFIP1, NAP1L3, NRSN1, G3BP2, MAGI2, SYN3, GABRB1, ATP1B1, ARHGAP10, RASGRP1, ARAP2, NDUFS1, RPL3, CA11, SCG5, NUDT3, FGF12, ZNF385B, CTSB, PACRG, GOLGA8B, YWHAG, CLEC16A, TMEM132D, DACH1, CDKL5, PTPN13, ELL2, RHBDD2, CLMN, RAP1GAP2, TRIM44, MAN1A1, SYT4, DIP2A, DAB1, CCSER1, ROCK2, LARGE1, PDE1C, RORB, PRKAR1A, MAP7D2, CHSY3, ATP5IF1, ADGRL2, BLCAP, OCIAD1, KCNQ3, SNCA, TMEFF2, RBMS1, REEP5, TRHDE, TAGLN3, ATP5ME, ATP6V1B2, GNG7, RPL15, RPL13, PRMT8, ATP5MJ, SRRM4, NEDD4L, ROBO3, TENM2, RPS28, CA10, FMN1, GNAO1, ACTB, NDFIP2, RASGEF1C, SCAMP5, CEND1, SYT11, MAP2, CACNA1E, CAP2, ALCAM, TMEM130, PARM1, ATP2B2, DKK3, MICU1, SIRPA, COL5A2, MYRIP, FARS2, SLC24A3, ARHGAP32, SYNPR, SULT4A1, CUX2, TMEM131, MEF2C, TRPM2, CTNND1, OPCML, RPL23, ADD2, GRIK4, SEZ6L, CADM3, FBXL2, INA, SLC12A5, KCND3, HDAC9, SYT13, ADAM23, NDRG4, ATP2B1, PPIA, ANKS1B, GPC6, AEBP2, RPL38, PRR16, FHL1, SLC38A1, KCNH1, ITPR1, PRDM2, THRB, ZBTB16, STXBP5, GARNL3, FUT9, MAST3, ACTR2, IPCEF1, KCNJ6, NPAS2, CLSTN3, THY1, RANGAP1, BMPER, RAB6B, MCTP1, GCC2, DCAF6, SORL1, GRK3, CABP1, CLCN4, CACNA2D1, PLEKHA5, SPATS2, LARP1B, HSPA12A, ATP9A, UQCRB, RAPGEF4, KCTD8, NDUFS2, PRKCB, RIMS3, CNTN5, MAN1A2, BRINP2, MPRIP, DLC1, RPLP2, TSPYL2, CAMKK1, RNF144A, CYP46A1, SLF1, SYT7, STRBP, CDH2, MT3, SLIT3, PDE2A, DLGAP2, CALM3, APBA2, DIAPH2, PCP4, SYTL2, LRFN2, BEX1, SH3RF3, TLL1, EPHA4, BNIP3, GRIK3, KCNH7, NCEH1, GUCY1B1, CHN1, SATB1, NLGN1, ELOB, PLEKHH2, MGAT4C, GABRA1, PKD1, ANO5, CALM1, MTUS2, BDP1, PTPRG, TMEM178B, RAB2A, COL11A1, CRYM, RXFP1, VWC2L, KLHL32, NUDCD3, PCDH9, SCN8A, DCLK1, NISCH, PPP2R5C, KCNB1, ATRNL1, KIAA1549L, USP22, NCDN, FAM81A, RUNDC3A, PDZRN3, PRKAR2B, GDAP1, YWHAZ, CDH10, CKMT1B, GALNT18, EID1, STMN4, SNAP25, DSCAML1, CSMD2, RPS19, BRINP3, GOT1, PLAGL1, CNTNAP2, NCAM2, TRPC5, ELMOD1, RPL37, DCC, KCNC2, PDE3A, ZMAT4, CYRIA, CEP126, GAS7, RPS24, CDH9, ANO3, USP25, PCDH10, CNTNAP5, TSC22D1, TRPM3, MEIS2, SERINC1, RNF11, DLGAP1, DPY19L1, MORF4L1, C11orf87, SDK1, SPAG16, CORO6, USP11, HLF, STAU2, GHR, MAP3K13, MLIP, KIAA0930, CPE, DNAH6, CDH8, SYT16, NLGN4Y, DNAJA1, TTC39C, ZNF365, KIAA1217, TESPA1, CLSTN1, RETREG1, RUFY3, RAP1GDS1, FRMPD4, SLC4A10, SEMA3E, MACROD2, SEZ6L2, GABRB2, PRRC2B, ASPNAT, ZNF804A, RYR3, HSP90AA1, RPL27, NRCAM, HINT1, ZMYND8, RGS7, SLC24A2, SSBP3, NIN, RPS12, HPSE2, HPCAL1, STXBP5L, NGEF, CDC50A, SLC39A11, SKP1, XKR4, DYNC1H1, COX7C, CDH22, DIRAS2, DOCK4, FAM13A, STMN2, CTNNAL1, SMARCA2, TRMT9B, AFDN, GABRG2, KIAA0319, NPTX1, VAV3, MAP1B, CPNE4, BTBD8, KIFAP3, RNF157, MARK1, EFR3A, NLRP1, LMO3, GRM8, UBL3, EXTL2, CSRNP3, ZNF385D, NR4A2, ST8SIA3, PCDH7, NRN1, TRIM9, NUCKS1, TMEM132B, APLP2, RBFOX1, TMEM178A, RANBP17, SORCS2, CTNNB1, PKNOX2, GNB1, ACSL3, ATXN7L3B, COX5B, TTC3, GRIN2A, ST8SIA5, KCNIP1, ALDOA, CNTN4, APLP1, PTPRK, ATP5F1A, ABI2, AFF3, SLC35F1, PCSK1, PRKD1, FEZ1, ATCAY, GABARAPL1, GULP1, NECTIN3, VGLL4, BACH2, DLGAP4, FRY, NRG3, ATP6AP2, NKAIN2, PRNP, PTPRN2, LRRC28, RPS6KC1, ILDR2, ATP6AP1, GRM7, HS6ST2, SLC23A2, MAPK10, MAP1A, SLIT2, RNF187, DOK6, HERC1, MGAT5, DGKB, SORCS3, PRKG1, COX6C, CYTH1, PPP2R1A, LRRC8B, GABRD, TPPP, SV2A, EPB41L1, CPLX2, MORF4L2, RAC1, ZFYVE28, FLRT2, SRP14, DYNLL1, NTRK2, KCNT1, TOMM20, ZBTB18, CSMD1, RPH3A, OPTN, PNMA2, SLC22A17, SSX2IP, RYR2, KIF5A, SLC39A10, PKM, PLCH1, TAFA2, NDST3, SPATS2L, RIT2, LRRC7, PAFAH1B1, RSRP1, PBX1, RAB3B, VPS13A, GLIS3, GLRB, SLC6A7, UNC80, MPHOSPH8, BASP1, MAPK1, PTPRT, ABR, RPS14, EEF1A2, DSCAM, SRRM3, GNG2, MOAP1, CNTN3, IQSEC1, SARAF, STXBP1, AK5, PLEKHA1, BICC1, SSBP2, GRIN3A, MRTFB, VSNL1, MNAT1, HIVEP2, PPFIBP1, SOBP, INPP4B, SNTG1, FOXP2, TUBB2A, SYNJ1, EYA4, GOLGA8A, YWHAB, POU6F2, YPEL3, RHOBTB2, SYN1, NAP1L2, EPHB6, RABGAP1, KCNQ2, TAFA1, CCK, VPS41, RGS4, EGR1, LUZP2, SRSF5, KIRREL3, SCG2, TPST1, ETV5, KIF3C, ST8SIA1, CELF2, ATP2A2, SCN2A, ENSA, RAB11FIP4, ARPP19, TSHZ3, APBB1, RASGRF2, FAM217B, DGKI, LMO4, CKB, RBFOX2, CNTNAP1, NETO1, ARL4C, PPM1L, GRIA3, SYN2, NR3C1, AKAP11, HSP90B1, MDH1, CAMK1D, STXBP6, NDFIP1, PPP3CA, NFIX, MICAL2, GRINA, FMN2, PLXNA2, KHDRBS3, NREP, PCDH11Y, PLD5, TTC31, CAMKV, NELL1, CAMK2B, PACSIN1, RFTN1, NRXN1, SLC17A7, FAM13B, ARPP21, ATP1A1, ITGB8, UBC, HS6ST3, DDX24, LRRC4C, WASF1, ACTN1, CEMIP, RPLP1, PPM1E, RTN3, MAP2K1, STMN3, PDP1, GRIA1, CTTNBP2, KCNAB2, ATP6V1A, RASA2, ATP6V1E1, PDE1A, DYNC1I1, ZNF804B, TLE5, MCTP2, LMTK2, NDUFA10, HECW1, GLCCI1, PRKAG2, ATXN1, UST, RTN1, MTCH1, CERS6, RPL31, WBP2, GALNT17, SHANK2, HS3ST5, ATP5MK, SNED1, RAB3A, SCN3B, SLC6A17, STMN1, SLC30A3, AIG1, SELENOW, CREG2, ARL15, NTNG1, CDC14B, TMEM160, SNRPN, MED12L, DLG2, AMPH, KCNH5, ATP5F1B, SMPD3, GUCY1A2, ITGA8, GAP43, CACNG3, KCNIP4, LRRTM3, SPOCK2, SCN1B, PLEKHB2, UBB, RFX3, CHRM3, RPL35, ARF1, ANKRD17, CDK5R1, DNAJC6, MGST3, ATP1B3, NPTXR, RAPGEF5, KHDRBS2, PTPRO, EPHA3, DNM1, GABRB3, NCALD, TASP1, ENOX1, SERPINE2, MCF2L2, NR2F1, CCDC30, RASGRF1, SNCB, PDE7B, BICD1, NCKAP1, GRIA2, MTURN, KCNA2, PRKAR1B, THSD7A, NSF, ITM2B, GNB5, NAV3, PDE8B, PPFIA2, HS3ST2, ETS2, CHL1, GSG1L, TSPYL1, SIK2, ITPR2, ICA1L, KIFC2, PHACTR2, GDI1, SH3GL2, WDFY3, FBXW7, GLS, DPYSL2, SCRN1, LMO7, MIPOL1, BMERB1, RALGPS2, TUBA4A, PAK5, UQCRH, CAMK2G, PTPRN, HOMER1, NPTN, NEFL, GFOD1, BCL11B, GABRA2, STX1A, EFNA5, ITPK1, OLFM3, DAPK1, UNC79, HIVEP3, TMSB4X, TACC1, FZD3, XYLT1, NAPB, SLC35F3, CAMKK2, PPP2R2C, HTR1E, PPP3CB, MYT1L, CDH13, PAM, ASTN2, BSN, HSPH1, KIF1A, PTPRR, GRIN1, OSBP2, COL24A1, ERC2, GRIP1, CAMK2N1, GPR158, CACNA1A, GDA, SRSF11, PTPN5, CLTA, CCDC136, CUX1, PSAP, OLFM1, KALRN, SNU13, PREPL, EIF1, FOCAD, SLC25A3, PAK1, EML6, BMAL2, NAP1L1, AUTS2, HSP90AB1, TMSB10, PI4KA, ROBO2, PPA2, IQCJ-SCHIP1, RUNDC3B, HNRNPDL, ADCY2, SMIM43, SPOCK1, TMEM59L, OSBPL3, TRERF1, CTDSPL, ADAMTS17, LRRTM4, PLXNA4, ZFAND5, SHISA9, ABCC8, FGFR1, GRIN2B, TANC2, CCDC3, WSB1, RNF145, FRAS1, LIN7A, FHOD3, ARHGEF7, REEP2, KCNH3, RPL34, MMP16, VPS13D, PLCB1, CLU, GPC1, MBOAT2, LSAMP, LHFPL3, GHITM, ADAMTS19, NRG1, RALYL, ATP2C1, KCNMB4, CACNG8, TCEAL2, TMEM108, ARID1B, SEC62, NWD2, SYNPO2, EPB41L2, MFSD6, NELL2, POSTN, KCNH8, SORCS1, PGM2L1, NECAB1, KLC1, TPM1, RPL32, MAPK9, ELAVL2, SLC44A5, TLE4, THEMIS, CACNA2D3, TTLL11, KIAA0513, ZNF483, MLLT3, DGKG, TENM3, SCN3A, RGS12, SUGP2, PTK2B, RPS18, NBEA, PEBP1, ATP8A2, GRAMD1B, MYO16, HS3ST4, EIF4G2, RPS27A, RASAL2, MTPN, PJA2, TSPAN7, GRIA4, CACNB4, PLCL2, NSG2, HCN1, GUK1, LRRN2, GALNT14, PDE10A, SRGAP3, ANKRD36B, LDB2, FAIM2, TUBA1B, LRFN5, HTR2A, NRGN, BTBD9, ACTG1, B4GAT1, TLN2, SUSD4, R3HDM1, BAALC, EXOC4, SYBU, BRAF, ENO2, YWHAE, DMTN, ARHGAP21, PCMT1, TARBP1, YWHAH, MAGI3, TENM4, KSR2, SYNGR1, HNRNPA2B1, CDH12, FSTL4, SLC2A13, TESC, RPS15, CSGALNACT1, SOX5, LAMA2, MYH10, NAPEPLD, TSPAN13, TMEM232, TOLLIP, NDUFV1, PHYHIP, SAMD12, PFDN5, NFIB, PCLO, CDH20, MAP3K5, LRRK1, KIF3A, ZNF704, OSBPL6, ATP6V0B, PDZD2, SORBS2, ENTREP2, ADCY1, PGK1, DSTN, RPL37A, PRKCE, TOP6BL, PIK3R1, SPARCL1, RPS27, CACNA1B, RPL21, TMOD2, SLC22A10, UNC5D, LINGO1, LDHB, NTNG2, SYP, IDS, COXFA4, FTH1, NYAP2, ASIC2, GABARAPL2, NDUFB2, KCNQ5, PCNX2, FRMD4A, CLTC, NR3C2, CSMD3, CAMTA1, TOX, DCLK2, BCL11A, NEK10, MDGA2, MAP1LC3A, SPTBN4, EPB41L3, MED13L, PTEN, OXR1, APP, PRICKLE1, PEX5L, ITM2C, BEX3, PEA15, CFL1, MCHR2, PLCXD3, CCNI, PDE4D, PCSK2, FRRS1L, SV2B, BRINP1, TSPYL4, KCTD1, TPI1, XKR6, CPLX1, HNRNPK, SYNJ2, PLEKHA6, SORBS1, RAD9A, SOD1, RPS6, CELF5, FAM168B, EPHA5, GAPDH, NDUFA1, KCNMA1, SGCD, NLK, AHI1, LAMA4, KCNB2, CNKSR2, PTCHD4, CPNE5, RTF1, DMD, RAP1GAP, NOL4, PDZRN4, ARHGAP26, MAPK4, WDR17, GNPTAB, ATL1, CHD5, RAPGEF2, COX4I1, NTRK3, ARL6IP5, ATP6V0A1, LRP1B, SLIT1, GNAS, ENC1, RBM5, NEGR1, ENO1, CADPS2, PID1, RPS8, KCNT2, C1orf115, PCDH17, EPHA6, DGKZ, GRM5, C8orf34, FAT3, SERINC3, CBLN2, MAPRE2, NEFM, PAK3, PDS5B, CDK14, TRIM37, SCAI, KCTD16, BAIAP2, CIT, UBE2E3, EXT1, RCAN2, ST6GALNAC5, TUBA1A, INPP5F, MYO5A, RGS6, SHC3, SYT1, EXOC6, CRACDL, RPS4X, SLC38A11, FOXP1, DGKH, CEP112, ATP8B1, GNAL, UGGT2, RTN4, TSHZ2, CLSTN2, LPCAT4, BEX4, HSPA8, SIPA1L1, CHGB, STOX2, GRM3, UNC13A, LRRK2, IL1RAPL2, CACNA1C, RORA, CELF4, UNC13C, SPTBN1, SEMA6D, SEMA5B, SLC8A1, ASAP1

Column: ADVS-10-2205486-s002.xlsx-Table_S4-Unnamed_2
Caption: regions of each gene were related to the funcPC1 and GMV differences, respectively (Tables **S1**)  Supplemental Table  Click here for additional data file
Genes (824): LGI1, ITGA7, DRC4, RPS6KA2, PRKG1, SESN3, GREB1, DDAH1, ACAA2, GJB2, ELOVL2, PFKM, LCNL1, SMOX, NAV2, IQCH, DCXR, FAM171B, POU2AF3, ROPN1B, ZIC5, NDUFS3, HPSE2, TEX15, CHPT1, CDHR3, ID4, NFATC4, ANOS1, SLC13A5, F3, ZBTB20, WBP2NL, SPARC, LIFR, SSPN, KATNAL2, FAT1, DPYSL3, TUBB2B, TMEM9, RGN, OGFRL1, BMPR1B, SLC7A11, RIDA, PAX6, NBPF19, BHMT2, AGL, MOK, PRXL2A, ASRGL1, PTPRA, SLC25A43, TMEM72, OSBPL2, TST, AMZ2, GJD3, LCTL, RANBP3L, PLCG1, THSD1, TNIK, RORA, ANKRD35, ACSL6, EFNA5, TMEM132A, NPFFR1, KNDC1, ERLIN2, HPR, LPAR3, IGSF1, TRIL, GPD2, GLUL, PLTP, DHODH, SLC44A2, DCT, RAB30, TMT1A, AADAT, ANKFN1, GGACT, PTPN9, ARHGEF4, ARHGEF26, LDHB, PON3, TLCD4, DCHS2, CRB1, EEF2K, ATP13A5, MICALL2, GPR171, LFNG, ETNPPL, INTU, SPON1, KLF15, FEZF2, PYGB, SLC9A8, FGFR3, ASPH, SERPINE2, ANO8, ADGRA3, SYNE1, KCTD21, PLIN1, PCDH9, PLA2G5, ADCY2, MFAP5, CLPTM1, PLIN4, PTPRZ1, BCKDHB, DIAPH3, PLXNB1, CACNB1, SYTL4, CCNJL, ROBO3, CYP7B1, LAMA1, TCF7L2, SYCP2, DRC11, NBPF26, ARL6IP6, CLDN10, TOX, SASH1, MOXD1, SRPX, LRRC75A, HHIPL1, AHCYL1, NFIB, FBXO2, CUBN, KCTD15, WWC1, NINL, DOCK7, CEP85L, PPP1R3G, AASS, LPIN1, AMT, NPAS3, MRAS, GFAP, AGFG2, UBC, DBI, STON2, SLC35F1, ADGRV1, EYA2, EMX2, CLU, MYH15, PCDHGA9, PCDHGA10, RHOB, TPP1, PTGDS, PITPNC1, ZMYND12, ENHO, PTCHD1, CRYZ, RNF182, TSHZ1, HSPA1A, PCDHGC3, LRTOMT, SYPL2, TPD52L1, RNF43, PHACTR3, WNT7B, POU2F1, NTM, DKK3, OXTR, SOX5, MRO, TRAF3IP2, PTAR1, PIK3C2A, FAM107A, COL5A3, QKI, PNPLA7, PRSS35, ZNF81, NCAN, ABCC11, ENTPD2, APC, CMBL, NEK1, CRYAB, KCNA2, TFAP2C, SOX21, HSBP1L1, SOX6, HSPA1B, F8, NCKAP5, CTH, CYP4V2, MTHFD1, GPT2, CYP4F11, ARSJ, TET1, DOLK, ATP13A4, EYA1, ALDH2, NFIA, PCDHGB7, CARMIL1, MOCS1, LRRC3B, HAP1, A2ML1, NHSL1, CHDH, FXYD3, TMEM150C, PHGDH, TMEM164, PPP2R2B, SEMA3D, CNTFR, FGD6, SMO, RAPGEF3, SLC35D4, BCAN, MGST1, MAML2, DSC1, PLOD2, CKB, ZSWIM6, P2RY1, PDE4DIP, CTXND1, NEK11, GPR75, SLC14A1, PARP3, ACP6, SELENBP1, TNNT1, ABCA12, TMEM220, TTPA, FAM181B, CXCL3, RND1, AQP4, SLC25A18, PARD3, NACC2, CDH20, THBS3, SLC7A2, RGS20, USP40, ARHGAP24, PRODH, MASP1, NTNG2, SAT1, TRIM8, ELMO2, TMEM94, ARHGAP5, SLC6A11, PHLPP1, GLI3, GABBR1, FAM167A, JUNB, MACF1, TRIM66, KLKB1, HSD17B6, GASK1A, NWD1, ETAA1, LGI4, HEPH, ZFP36L1, SALL2, ACOT11, ITPKB, ZBTB7C, FREM2, ZNRF3, NRG3, SUOX, RFX4, TULP3, EVC2, CAT, GRM3, NEK6, NKAIN4, EFHC2, EPHX2, GPC4, GRIN2C, ABLIM1, DGKG, CLEC16A, GDPD2, TGFBR3, HRH1, BOC, PTPRF, MINK1, SEC14L2, HS2ST1, LHX2, DAG1, ADHFE1, LETM1, DCUN1D1, HHATL, PSD3, HGF, WDR49, CST3, ALDH7A1, DPP10, MYOM1, MROH7, BAZ2B, MSI2, GAPDH, TP53BP2, BRINP2, ITM2C, ADGRG1, NR2E1, APEH, DAAM2, COL28A1, KIAA0319, CSGALNACT1, SCN11A, AHNAK, C5, DNAH7, MTM1, NDRG2, TMPRSS3, GPAM, SDC4, IFT43, AQP1, LANCL2, PIPOX, CEP350, PCDHGA12, PCDHGA5, CD38, ANKDD1A, SLC4A4, SEMA4B, PRDM5, TLCD5, HKDC1, LIX1, CADM1, OLFM2, CCDC163, NDP, OPHN1, CYP2J2, MYBPC1, ACO2, PPP1R1B, FAT3, RALGAPA2, CABLES1, SCRG1, ERBB2, VAV3, NBPF1, ZFYVE21, LRRC8A, PHYHD1, ZNF98, TRPM3, ZNF827, DNAAF5, DPY19L3, MT3, FGFRL1, SLC2A10, DECR1, CHRDL1, CDH4, LRRC43, PRKCA, TKT, GJA1, SLC15A2, CAMK2G, NME9, ADGRB1, PCDHGB1, ME1, BMPR1A, CTNNA2, ACBD7, FRMPD2, GLI1, PEX12, SDC3, GSTM5, MUTYH, KCNN3, MYORG, CCL14, PCDHB4, PPP1R26, NADK2, LGR4, ATP1B2, DOK5, HTRA1, PHF21B, FBXL7, PMM1, SORCS2, HERPUD2, ACSS3, PDLIM3, PON2, CCDC191, KCNJ10, SPARCL1, HSPB1, SCG3, GABRA2, FJX1, MGAT4C, NEBL, PLSCR4, DTX1, SYCP3, GABRB1, TTLL4, UNG, CAPN2, ADRB1, FOS, EZR, PIR, ARRB1, BDH2, IGFN1, DST, DTNA, FGF2, GABRG1, CERS1, BCO1, SRI, OTX1, ENO1, GPM6A, SLC7A10, RNF170, RAMP1, CNTNAP3, SGCD, CDH2, ZNF221, ADAMTSL5, GJB6, TRDN, GLUD2, ZNF680, AHCYL2, EDNRB, PYGM, EPHX1, PRDM16, PTN, VANGL2, UBAC1, MT1G, ASAP3, RAB34, PCSK5, SLC30A10, IDH2, LGR6, MTSS2, PARD3B, ZNF717, CLDN12, CTNND2, ALDH1L1, ITGB4, TNS3, ACKR3, PCDHB5, TOB1, WDR17, GPR143, MMUT, MMD2, MAOB, AMOT, SIRAL1, SORBS1, VEGFB, ANKRD45, ADI1, PBXIP1, POU3F2, IFT27, IL17D, SLC38A1, GNA14, AEBP1, SLC1A4, ADCY8, PLEKHA7, LSAMP, FYN, NTSR2, BMP7, SLC44A3, SLC1A2, DBP, PPARGC1A, PCDHGA4, NOTCH2, SRGAP3, ACSS1, ZNF816, ZFHX2, WWOX, PCDHGA3, ADD3, EGFR, ACADVL, H3-3B, TSC22D4, ASPNAT, BBS2, MYO10, PHKA1, TNC, WIF1, ZNF516, ABCD2, ZNF521, TOM1L2, NBPF11, SLITRK2, SLC1A3, SDS, NDUFAF6, SLC39A12, RORB, NHERF1, FADS2, MAPK10, SNTA1, APLNR, NBPF9, MKLN1, VWA3A, FSIP2, PPP1R3D, RLBP1, ZHX3, TPCN1, RYR3, DYNC2I1, SEC14L6, PPP1R3C, OAF, NT5E, FGGY, SEMA4A, CACHD1, POLL, GOLIM4, GLUD1, SLC16A9, GLIS3, DPP8, SLC25A29, MAST4, SLC39A11, TRPS1, SARDH, TLCD1, HOPX, ZFHX4, RHOBTB3, INTS3, CDH26, FAM184A, ACSBG1, CHI3L1, GAS2L1, GPR19, GARIN1A, FARP1, RPE65, ASTN1, SLC25A33, WFS1, FUT9, VCAN, STOX1, PPFIA1, SCARA3, PGM1, FAM168A, INHBB, CXCL5, ACACB, HES1, PSD2, SLC25A53, LRP1, MLC1, MTMR1, HPS4, AK4, FZD8, MAP3K5, SOX9, FKBP10, BBS4, AKR7A2, ALDH4A1, IL33, PFKFB2, STRIP2, ATP1A2, SUGCT, RGR, ANGPTL4, ASAP2, MALRD1, MUL1, JUN, AIFM3, CPE, CYP2E1, BBOX1, GPM6B, NRXN1, CHRNB1, ZNF404, KIAA1671, COQ10A, POFUT3, TCTN1, GAREM2, ENKUR, MST1, ACOX2, EMID1, HSDL2, XYLT2, EFEMP1, PAMR1, LRP4, ZNF671, SHROOM3, APOE, PLCD4, FKBP9, DCLK2, HIF3A, EFR3B, TMEM229A, LDHD, SLC27A1, SON, LRIG1, SLC25A48, PCDHGA2, GRAMD1C, DHTKD1, PHEX, SLC18B1, HRNR, IL17RB, CA12, B3GALT5, SLC46A1, GPR87, NKAIN3, NHS, HADHB, FHIT, TTYH1, ORAI3, RHPN2, DIO2, IL9, ZMAT1, DMGDH, NTRK2, RFX2, GPC5, STK33, COPS7B, ADA, GCDH, FERMT2, YAP1, SDC2, ID3, KIF24, RGMA, ZFP2, ADORA2B, FAM227A, SLC25A20, ACSF2, PAPLN, MAPK4, TMED8, AGBL2, SLC2A4, SLCO1C1, PLCD1, OLAH, SLC35H1, NBPF10, TMEM47, RGS9, DOCK4, FOXRED2, ABCA7, EHHADH, ECHDC2, FMN2, PDE7B, LRAT, PRKD1, FNBP1, PALLD, PCDHGA6, SFXN5, TM9SF4, PCDHGA7, NQO1, LMO3, GRAMD2B, MT2A, EPHB1, ERBB4, PREX2, ZFAND5, ALDOC, ID2, ITSN1, SLC2A12, PRDX6, LRP1B, METRN, ARHGAP32, ADCYAP1R1, CACNB2, IFT70A, SOX2, ITPR2, S100B, PLPP3, GPRC5B, CYB5B, HEPACAM, MCCC2, PTCH1, IRAG1, PPP2R5A, AGT, PMP2, CGRRF1, HACD3, GBA1, RASSF4, MLYCD, CYBRD1, PPARA, FAM171A1, MYO6, ENTREP1, SIRPA, GLI2, GPR37L1, EFHC1, PEX11A, PLIN5, MEIS2

Column: ADVS-10-2205486-s002.xlsx-Table_S4-Unnamed_3
Caption: regions of each gene were related to the funcPC1 and GMV differences, respectively (Tables **S1**)  Supplemental Table  Click here for additional data file
Genes (989): ANGPT2, PRELP, KLF4, TMEM45B, DACH1, COX4I2, ANPEP, ARHGAP42, IYD, NOS3, SLC12A7, HSF1, HES4, IFITM2, ISG15, RAB13, DIO3, PGR, ZBTB38, NAGS, LHFPL6, JUND, FBLN5, MT-ATP8, SPSB2, VIM, PTH1R, ALS2CL, COL4A2, CPD, VCAM1, SYNPO, COLEC12, HELZ2, APOBEC3D, TINAGL1, NID1, DLC1, CDYL2, H2AZ1, TES, PPFIBP1, RPS11, SHANK3, OAZ1, NFE2L1, TBX3, SEMA3G, ZCCHC14, MT-ND3, IFI6, KLF11, SRARP, RPL36, AIF1L, PTGES, TMEM179B, SLC35A4, BSG, EEF2, TMSB10, ADIPOR2, PTPRM, CAV1, KCTD12, TPM2, RALB, ARL15, JCAD, LAMA2, SLCO4A1, RUVBL2, RPS12, PTGDR2, GATA2, PLOD1, PTPRB, STRA6, FES, SLC3A2, ERVMER34-1, TCF7L1, EGFLAM, PLAT, STC2, PLEKHG1, SHISA5, PFN1, C1QTNF1, CMTM8, TSPAN9, BTG2, TNFAIP1, CYP1B1, CALHM5, FLVCR2, HPGD, PDCD4, CD151, FLNA, MYOCD, BATF2, H1-3, HLA-F, SULT1C2, TCN2, EPB41L4A, VCL, UACA, IFITM3, MGP, SLC20A2, ACTG2, AVPR1A, IGFBP7, RPLP1, TAF13, SERF2, RHOB, SNED1, SOX18, KLF2, FOSB, TFPI, LZTS1, GPER1, TUBB4B, SLC22A2, OPTN, C12orf57, FAM162B, PAQR5, CSF3, DEGS2, CTR9, AGRN, XPNPEP2, ABO, KRTCAP3, CCN1, ITGA10, RBM20, ISYNA1, OMD, RPL35, PAPSS2, PTTG1IP, RCC1L, LAMB2, PPP1R10, KLF9, SLC25A39, SIX1, RPS16, MANBAL, DUSP11, AFAP1L1, RPL13A, CCM2L, GABRE, ZEB1, ORC5, BMP6, PGF, NT5DC2, LSR, COL27A1, RASL12, ANXA1, NTAN1, FAM89A, OST4, B2M, MYH11, NET1, PAWR, SLC7A5, TIMP1, ARHGEF17, LEPR, PTPN14, TLN1, GSTP1, KANK2, ATP10A, CGNL1, CAPNS1, CCDC68, IER2, MYLK2, MT1M, ARAP3, MRGPRF, ADM, TFRC, SLC4A2, ARRDC2, KIF25, ETS1, TSC22D3, IGFBP4, PLOD3, RPS3, NBEAL1, RPL4, SORBS2, A2M, P4HA2, BCL7B, AGTRAP, MEGF6, DDX47, TIE1, OPA3, EMP2, SVIL, ESAM, TPM4, KANK3, SOX17, CES1, S100A16, SLC10A3, ITPR3, ZNF442, SLC39A13, CCNL1, ANKS1A, SCN4A, CTNNB1, CXCL1, PODN, PCGF2, GATAD2A, LRRC32, TESK1, ABCB1, ECE1, TPI1, ADD1, KCNE4, ATP8B1, GIPC3, TEAD2, ACE, MYO5C, MAST2, ELOVL7, S1PR1, SIK1, SOX13, ITIH2, IL6, USHBP1, ERRFI1, GBP4, CNTLN, ENG, A4GALT, RARRES2, NECTIN2, ECM2, MYO1C, PHF10, FOXF2, ACKR1, ANP32B, DEK, LEF1, BCL2L10, ACTN1, BCL6B, SLCO2B1, FMOD, APH1A, COX7A1, ING1, GSTO2, PML, FBXO25, GGT5, JAG2, SHC2, LRRC70, GNAI2, RPS8, VAT1, CA5B, RPS23, LXN, SLC6A12, SLC38A5, RPS20, POLR2L, SHE, S100A10, SLC39A10, IFIH1, SLC2A1, SOCS3, RPS9, PRX, TTN, CCN2, HTR1F, QRFPR, IL15RA, EEF1D, HEG1, SLC38A11, SLC30A1, TRIM56, ITIH5, DOCK9, PALMD, RNF152, TXNIP, LAMC1, AHNAK, SPINK8, APOLD1, ADGRD1, PLEKHG2, CAVIN2, THSD4, HSP90B1, HLA-C, ZNF394, SAV1, ASS1, SGF29, LMNTD1, ZNF823, FLNB, SMOC2, PDK4, DCN, EMCN, IMPDH1, UPB1, NOC3L, NEDD9, MT1F, ADCY4, HMCN1, ZMYM1, EIF3I, ITGA1, CTSV, SIK2, ITGA6, BAMBI, RHOA, POGLUT3, SLFN12L, YBX3, PKIG, CCDC3, TBX15, PCK1, APOL3, MECOM, DAB2IP, STX10, ZNF407, ANXA2, ACTA2, GJA4, ADAMTS9, ADH1B, SEC14L1, IL1R1, KLF6, CEP89, MMRN2, POLRMT, CFL1, CCNI, ERC2, NAMPT, COL1A1, TAGLN, FLT4, VANGL1, EHD1, INSR, GALNT15, LGALS1, CRISPLD2, FHL5, ADAMTS8, NLRC5, PRSS23, PXN, CSRP2, OSMR, IFI35, MLKL, MT1A, IL18R1, ANO2, LTF, LSMEM1, NOTCH4, ERG, ULBP2, SUSD2, CFLAR, SLC13A4, TAGLN2, ICAM1, TMOD3, RUNDC3B, SYT15, KIF5B, CLIC5, GIMAP6, RPL37A, ADGRF5, CSNK1G3, MGLL, NHERF2, PALM2AKAP2, DLL4, RPL19, RPS27A, APOL4, PPARD, SLC7A1, MYH9, OLFML2A, PLXDC1, MYL6, PERP, SLC16A1, FHL3, C7, CD46, FOXF1, PABIR3, MYO1B, PCCA, EEF1AKMT3, CLEC1A, TNXB, PSME2, HSP90AA1, LIN9, PCBP3, TM4SF1, ATP5F1E, NKX6-1, TUBD1, LNX2, ADGRL4, NYNRIN, EIF2AK2, COL24A1, PODXL, RPS29, PROSER2, EVA1C, LMNA, COL14A1, BMPR2, ALDH1A2, RPL27A, TGFBR2, INTS12, RPL18, RBMS2, TACC1, IGSF9, RPL41, EMP1, FRMD3, GPR85, ISLR, IGFBP3, NUCLEOLIN, RELA, C1R, TOPORS, NKD1, NUDT2, TM4SF18, MYADM, MRPL1, CCDC88C, CDA, S1PR3, TFPI2, MT-ATP6, TIMP3, ASPN, TNS1, ADGRA2, NHSL2, RBPMS2, C2CD2, APOL1, ECM1, RPL8, RPS6, CX3CL1, POMP, DDN, STARD8, CDC37, DEAF1, NOTCH3, LMO2, ADAR, PES1, ESYT2, PIBF1, SPAAR, PDE4C, RHOC, LUM, SLC9A1, TGM2, FLI1, BRD2, NOSTRIN, INMT, CD44, TP63, CKMT2, GJA5, LAMA5, GSK3A, GRP, CXCL11, RAMP3, CYSLTR2, TENT5C, RPL3, TRAM2, FOXC1, CCDC141, EPSTI1, JUNB, RCSD1, ID3, IQGAP1, TJP1, SELENOW, IRF1, SLC52A3, LZTS2, RAC1, ARL13B, MARVELD2, CENPP, SERPINB6, RPS21, GPX1, HERC2, MYCT1, ZFP36, RPL11, FOXQ1, ATAD2, SLC38A3, ACER2, TBX2, TWIST1, ANTXR2, NR3C2, SLC19A3, FOXL2NB, NFKBIA, TNS2, CLEC14A, GIMAP7, CBLN3, HSPA12B, SNRK, RPLP2, TBX18, RNASE11, GUK1, ADIRF, SLC19A1, FZD6, CEMIP2, NFIA, ADPRM, RGS5, BTBD6, PHLDB2, MAGEA12, RAMP2, SERTAD1, PABPC4L, IRGM, RAI2, SGPP2, LRRC17, CHST12, COBLL1, SLC5A6, PDLIM1, CRIM1, ZIC4, SMAGP, HERPUD1, ARHGAP29, KL, VWA2, EFNA1, SLC6A13, EIF4G2, ITM2A, SRGN, CDC45, NIBAN2, RPL38, DMBT1, FGD5, HIGD1B, CNOT6L, ATP7B, CAV2, SLC16A13, ICAM2, PHACTR2, BACE2, NR4A1, ST8SIA6, FKBP1A, MRPS24, HMGB1, CFI, PYGO2, PECAM1, RPL28, DSP, CBFA2T3, FLT1, IFI44L, CNKSR3, DDX51, CXCL12, PTPN2, SNX33, AXIN2, IGF2, WWTR1, COL3A1, CCL19, PKN3, TPM3, SLFN12, CCNY, RPS5, BLOC1S3, MATN3, KDR, FRMD6, SPESP1, FOXC2, ZBTB10, EIF1, BST2, MXRA7, BIRC3, FOSL2, IFI27, GPIHBP1, TSC22D1, EDNRA, SCARB1, PPP1R15A, THBS1, STOM, FAM124B, ANXA5, VGLL3, TNFSF10, OAS2, MYL9, HLA-A, ARFGEF2, GPR108, CTBS, SPARCL1, NSUN6, SERPINH1, CD320, IQCN, SOS1, SPARC, SMIM3, RBM17, HRCT1, DCBLD1, CA4, DENND2C, DDX11, CFAP45, CEMIP, KIRREL1, DSTN, ST6GAL1, TAP1, RAB44, CDH6, SLC6A6, CAVIN1, CD63, COL4A1, RPL35A, STN1, UBE2L6, FOXP1, GNG11, CARD6, EEF1A1, ZNF274, GPX3, ACSL5, WIPI1, BMP4, BTNL9, BHLHE40, PSMB9, SLFN11, FZD10, ISM1, LIMS2, IL32, ITGA11, CRIP2, ARHGEF15, PIK3C2A, RND3, MYL12B, DYRK3, HYAL2, RSU1, RPS28, RBMS3, F2RL3, NID2, LAMA3, ZNF799, MYL12A, RERGL, PMEPA1, TIPARP, THAP3, MT-ND1, AKAP12, MX1, IL33R, HBB, GRB10, TRAPPC2B, GPR4, MSX1, MT-ND4, TBPL1, CSDE1, ACVR1, MLIP, SERPING1, P2RY14, NDUFAF3, SLC16A4, ALPL, PTEN, VIT, PRXL2A, NES, DEPP1, HEBP2, TNIP1, BMP2, ACTN4, EIF3A, PROCR, SOX7, IFI44, TSKU, ETS2, DUSP1, PTPRG, PCDH1, PTMS, LDLR, ITM2B, RAB37, WEE1, SYNE2, PXDC1, FHL2, TTLL1, AKR1E2, PTPRK, CNN2, SLC16A6, LAPTM4A, SNTB1, UTRN, RSAD2, HLA-B, COL6A2, SDCBP, JUN, CLDN5, CASQ2, HEXIM1, PSME1, SNAI2, ECSCR, LAMA4, WNT11, SLC39A8, HPCAL1, MVP, OLFML1, IGFBP1, ZNF366, FSTL1, SLC16A2, TXLNA, PLCB4, CMPK2, EPAS1, NUP210L, LY6E, ST6GALNAC1, SLC6A20, ARPC1B, CYB5R3, ARHGAP10, HRC, BTN3A3, FMO2, HYAL1, CEBPD, LGALS3, WARS1, IGF1R, PROM1, STAT3, MYRIP, ABCA9, SOCS2, RPL23, FURIN, PTGDR, SDHAF3, CDH5, LMCD1, C2CD4B, GPRC5A, MX2, PARVB, GPX8, SYNPO2, FRZB, CD59, OCLN, CXCL2, PEAR1, TNFRSF10D, VAMP5, ID1, VWF, NXN, SLC2A3, SELE, MFSD2A, ROBO4, NEURL1B, SH2D3C, FBXO39, FN1, ANXA3, PKHD1, RPS4X, PRRX1, TBC1D4, EGFL7, RHOBTB1, CPAMD8, TRIM28, TMEM204, PARP9, PSMB8, SGO2, EBF1, COL1A2, XAF1, RASIP1, ENPEP, B3GNT2, RBCK1, RBPMS, CD34, SYDE1, EDN1, ZIC3, TRIP10, ACVRL1, DDIT3, EEFSEC, SUV39H1, ZNF257, PCOLCE, SKAP1, CFH, GPCPD1, TUBG1, S100A6, RBM43, MXRA5, VSIR, TPM1, RACK1, COXFA4L2, ABHD14B, PARP14, MFAP4, CETP, SLCO2A1, FOXL2, CAP1, SLFN13, EML1, PSMC3, AJUBA, CDK2, RETREG3, EOGT, DPEP2, GGT1, GCNT1, ZIC1, ST6GALNAC3, EPHA2, ITGB1, ABLIM3, DACT2, RPL34, GADD45B, UBE2S, CALD1, CRIPTO, SMIM30, MT1X, FOXL1, GALNT18, CD248, SULT1B1, YES1, ZNF408, GARRE1, FMO3, PIK3R3, BGN, TUBB, ABCG2, CSRNP1, SWAP70, MT1E, EHD2, SPTBN1, RGCC, IFNGR1, LRG1, CYYR1, EDN3, TSPAN14, RRAS, TPT1, TESC, ESM1, SLFN5, GJC1, OGN, CAPN12, SNAI1, PLA1A, HLA-E, SMIM10
